Paper: PMC3764334
Gene lists read by software from the paper's tables and supplementary files (Rummagene). Names were converted to human gene symbols, whatever the organism studied; row order is not kept.

Column: aps201389a.nxml--Mediators
Caption: summarized the available data from studies in both HIE and other inflammatory diseases in **Table 1**  Roles of adhesion molecules in pediatric inflammationL-selectinP-selectinE-selectinLFA-1MAC-1VLA-4ICAM-1ICAM-2VCAM-1PECAM-1
Genes (6): ICAM1, ICAM2, PECAM1, SELE, SELL, SELP
